Paper: PMC12572649
Source: Rummagene, which extracts columns of genes from supplementary tables. Genes are given as human symbols even where the study used another organism, and not in the table's order.

Column: 41598_2025_Article_21750.nxml-Table_1-Protein_name
Genes (10): AKT1, MTOR, PIK3CA, LPAR4, LPAR5, LPAR6, PIK3R1, LPAR3, PDPK1, LPAR2
